Paper: PMC8997425
Gene lists read by software from the paper's tables and supplementary files (Rummagene). Names were converted to human gene symbols, whatever the organism studied; row order is not kept.

Column: cells-11-01075.nxml--Cytokine
Caption: cytokines, including whether these factors are pro- or anti-inflammatory and their response to P4 (**Table 1**)  P4 regulation of pro- and anti-inflammatory cytokines during pregnancy and in female reproductive tissues. + and − denote pro-inflammatory and anti-inflammatory, respectively. ↑: increased; ↓: decreased; ⊗: inhibited; ⇑: upregulated; ⇓: downregulatedIL1αIL1βIL3IL4IL6IL7IL8IL10IL11IL12IL13IL15IL17IL18IL23TNFαTNFγIFNγLIF 1
Genes (12): CXCL8, IL10, IL11, IL13, IL15, IL17A, IL18, IL3, IL4, IL6, IL7, LIF
